Paper: PMC6103977 (part 3 of 3)
Source: Rummagene, which extracts columns of genes from supplementary tables. Genes are given as human symbols even where the study used another organism, and not in the table's order.

Column: 12864_2018_4982_MOESM1_ESM.xlsx-Table_S5_Top_500_mRNA_TPM-Unnamed_1
Genes (472): PSMD4, GYPC, SET, EIF3K, SSR2, TUBA4A, RPL36AL, SCAND1, RPL28, TUBA1B, ELOB, MRPL3, UBE2V1, UBE2I, ATP6V1G1, ATP5F1E, TOMM6, DAP, PRKCSH, RPS25, AIMP1, SDHB, RPL34, PFN1, MORF4L1, CSTB, KRT8, RPL13, WT1, EEF1G, PARK7, ARF1, RPL9, MAF1, HSPE1, NSA2, CHMP4B, CRIP1, P4HB, JUN, CALM3, SEC61B, HSP90AA1, S100A16, FOXJ1, RPL37, ALDOA, RPSA, RPS27A, ANXA4, RPS28, UBB, RPL36, HINT1, BASP1, S100A11, NSMCE1, TLE5, RPL27A, RPL23A, HMGB1, UTP14A, RPL5, NME4, S100B, CRYAB, SPCS1, S100A10, ENO1, LRATD1, RPLP1, PDLIM4, TOMM20, FKBP8, RPL7A, GNAS, SERPINB6, PABPC4, MBD2, HSPA8, RPS27, RPL37A, LY6E, LASP1, FAU, BANF1, MRPS33, CCNI, RPL3, OAZ1, PSME1, PRDX1, XBP1, YIPF3, GSTT1, HSPA1A, EIF3D, HMGN2, VDAC2, TAGLN2, HNRNPH1, MRPL11, ABHD14B, RPL7, MDH2, RPS21, EEF1D, EIF4G2, PRDX6, SNRPD3, CDC42EP1, SOD1, ATP5PD, EEF2, H3-3B, KRT7, UCP2, SAT1, CRIP2, RPS8, ALDH1A2, CAPNS1, PDAP1, SNRPD2, ZFP36, EIF3I, NDUFB10, COX5B, NACA, ANXA2, ANXA8L1, GPX2, ATP1A1, RPS26, PNRC2, ATP5F1C, MYL6, HNRNPK, SKP1, GNG11, CLTA, FIS1, RHOC, RPL35, DAZAP2, HNRNPA2B1, FTL, EIF3E, CHCHD2, TUBA1A, METTL9, PEBP1, EIF3F, EHF, CIB1, RPS4X, TUBA1C, CIRBP, SF3B1, HMGN3, NMB, OVGP1, RPS18, ATP5IF1, CFL1, EZR, TMA7, NUPR1, RPL22, TMSB4X, TALDO1, RPL18A, FAM229B, RPL19, ATP5F1A, ARHGDIA, ARPC3, COX7A2L, WDR1, RPL38, CFAP263, YBX3, DDT, DYNLRB2, PTGDS, EEF1B2, JUND, RSPH1, SELENOP, RPL32, CNBP, EPHX2, NUCLEOLIN, GRP, SUMO1, HMGN1, ATP5PF, HNRNPUL1, KXD1, PABPC1, RPS3, HSPB1, IFITM3, RPL23, GNAI2, FXYD6, ATP5PB, PAIP2, PTP4A2, RARRES1, ATP5PO, GNB2, SERBP1, ANXA1, RPL24, RPS16, RPS6, PSMB4, RPL21, CSDE1, USF2, NHERF1, RHOA, EIF4A1, YWHAQ, NAP1L1, MED21, CAPRIN1, TXN, YWHAE, RPL30, RPL35A, RHOB, NPC2, RBBP7, HSPB8, RPS10, PTMA, EIF4H, NNAT, RPS2, GDI2, CLIC1, PRDX5, RPL11, SMS, SNX5, EIF3L, CYB5A, CD74, RPLP0, RPS24, RPL14, EDF1, RPS12, CETN2, DBI, RPL15, CCNG1, PTGES3, MYL9, S100A2, UBL5, RPS7, CCT4, CNN2, NDUFS5, GSTP1, CD63, DYNLL1, RPS9, ANXA5, SSR4, EIF5A, ATP5MC2, RPS11, KRT19, ATP5F1D, H1-10, RACK1, ARPC2, RPLP2, COXFA4, MRFAP1L1, CAPS, NDUFA3, TKT, ETFB, NOP53, EIF4A2, MS4A8, ALDH3A2, YBX1, ELOF1, TPT1, PPIA, FUS, PPP2R1A, ITM2B, PCBD1, MUC1, RPS20, CNDP2, CDCA7L, PSMF1, H3-3A, GPX1, RPL22L1, BCAM, ERP29, RPL29, TMSB10, TATDN1, AHCY, WBP2, NENF, TUBB4B, ACTG1, ST13, ARPC1A, ATP6V0E1, PCBP2, UBA52, TPI1, RPS19, SNU13, FKBP4, EIF3H, CALM2, GABARAP, TST, RPS13, PYGL, UFC1, FTH1, TPM4, DDIT4, RPL10, MYL12A, RPL18, SERF2, EIF3M, PPIB, RPL36A, EIF2S3, TPPP3, ATP5MG, UBC, OXA1L, RPL13A, COX4I1, PDLIM1, SMDT1, PKM, ERGIC1, RPL31, LDHB, SKAP1, CALM1, SEM1, GNB1, RNASEK, ACTB, RPL17, BTF3, SH3BGRL3, CSRP1, SPA17, CCDC190, CSNK2B, COX8A, RPL4, HSD17B10, RPL27, PRELID1, RPS17, SQSTM1, GABARAPL1, MARCKSL1, EIF3G, HSPB6, HNRNPA1, SUMO2, CYSTM1, RPS23, RPS15A, PNP, MIF, DYNLT1, HNRNPD, CCT3, RPS14, PPDPF, MTCH1, RPS15, RALY, RBM39, MIMS2, RPL26, PRMT1, NONO, EEF1A1, WFDC2, SF1, PFDN5, CFAP144, OST4, C3, HSP90AB1, SPDEF, KRT18, PCBP1, H1-0, CHCHD10, PSMG4, ATF4, TPRG1L, B2M, RPS3A, PSMC3, RNPS1, KDELR1, RPL8, CYP27A1, TOMM22, ATP5F1B, AZGP1, AQP9, TUBB, HNRNPC, PRDX2, KARS1, RPL6, EIF1, SLC25A39, RPL10A, RPS5, MSLN, RPL12, JUP, RPS29, CLU, DCTN2, RAN, EMX2, PNRC1, SLIRP, RAB11B, TXNIP, UBXN1, GAPDH, NPM1, MFAP5, MORF4L2, ZFP36L1, EIF4B, RPL39, PHGR1, RAC1, SULT1A1, CINP, NUDC, PSMB1, BSG, PIN1, ERGIC3, FKBP1A, COX6A1, PHB2, TPM3, SPINT2, RABL2B

Column: 12864_2018_4982_MOESM1_ESM.xlsx-Table_S5_Top_500_mRNA_TPM-Unnamed_4
Genes (482): DCTN2, CCDC190, NNAT, SNU13, RPL26, RPL3, EMX2, RPS8, H3-3B, PNRC1, RHOB, DDIT4, EIF4H, RNASEK, RPL27, AIMP1, RPL7, RPL7A, GPX1, WFDC2, NDUFB10, EEF1B2, KRT18, HSPA1A, CRYAB, RPS20, H1-10, EIF3M, ERP29, CRIP1, SPCS1, CNBP, HNRNPA2B1, CIRBP, CAPS, RPS16, ATP5IF1, RPL10, PTGDS, RPS25, MYL12A, PARK7, EZR, HNRNPC, BCAM, PNRC2, RPL30, FUS, YWHAQ, CLTA, RNPS1, GNB1, OAZ1, NAP1L1, IFITM1, TOMM6, PFDN5, CNDP2, PRELID1, SMDT1, RBBP7, RPS23, RPS6, H3-3A, CSNK2B, CCT4, ALDOA, NUCLEOLIN, RPL15, SKP1, RPS26, CHCHD10, MS4A8, FAM229B, RPL19, MSLN, SNRPD3, PEBP1, DAP, TPRG1L, TMSB4X, ATP5MG, RPL13, MIMS2, ATP5F1E, RPL35, FTL, CNN2, GSTT1, CCNI, TXN, BANF1, PRDX5, RPS18, PTP4A2, ANXA8L1, ATF4, GNB2, CHMP4B, NDUFS5, ZFP36, RPLP2, MTCH1, S100A11, LDHB, TUBB4B, ANXA1, GNAS, JUP, NPM1, TKT, CYB5A, KXD1, UFC1, UBXN1, EIF3I, RSPH1, EPHX2, ANXA5, CCT3, ALDH1A2, ATP5PD, ATP5F1A, RPL36AL, KRT8, RPL29, MORF4L1, NUDC, NPC2, MIF, NENF, CD74, RTRAF, RPS4X, RHOC, RPS21, CD63, YBX1, SLC25A39, SKAP1, RPL21, PSMC3, MARCKSL1, KRT7, TUBA1C, ATP5PO, YBX3, RPL27A, ATP1A1, ELOB, PRKCSH, ARPC1A, FKBP4, UBA52, RPL35A, HNRNPA1, TST, MDH2, EEF2, RPL34, SNX5, EIF5A, RPL36A, BSG, NACA, PSMB1, NHERF1, SPINT2, S100B, CFAP276, MRPL3, LRATD1, MRFAP1L1, RPS9, PDAP1, ELOF1, DAZAP2, PRDX1, RPS11, HNRNPH1, RAB11B, EEF1G, ZFP36L1, SEC61B, TUBA4A, CHCHD2, PDLIM4, CFAP263, ST13, HSPE1, OST4, RPS28, UCP2, MYL6, TAGLN2, CLIC1, ARPC2, COXFA4, RPS3, TUBA1B, ARHGDIA, SERF2, OVGP1, VDAC2, EIF1, PFN1, PSMG4, SSR4, RAC1, RPS2, SH3BGRL3, RALY, HMGN1, EIF3F, GNG11, PYGL, CFAP144, ATP5F1C, GPX2, HNRNPUL1, MYL9, RPL11, S100A2, PSMB4, SF3B1, CYP27A1, RBM39, CETN2, TXNIP, RPL24, NUPR1, HMGN2, DBI, WDR1, PHB2, B2M, RPS3A, COX6A1, SERPINB6, SSR2, EIF3G, RPL14, ALDH3A2, HMGN3, PCBP2, TMA7, ACTG1, PSME1, PAIP2, WT1, HNRNPD, HMGB1, RPL5, PCBD1, TALDO1, FAU, SLIRP, CIB1, MAF1, CALM1, FKBP1A, RPL8, ATP6V0E1, WBP2, MED21, HSPB6, PRDX6, RPL18A, ERGIC1, TUBA1A, CSDE1, CINP, OXA1L, METTL9, GRP, CRIP2, RPL13A, ATP5F1D, ANXA2, COX4I1, RPL4, RPL28, ATP5PB, YIPF3, HSPA8, AZGP1, DDT, MRPS33, H1-0, SF1, CAPNS1, RPL39, PCBP1, RPL31, RPL6, RPS17, PIN1, PNP, DYNLRB2, RPS7, S100A10, ATP6V1G1, FKBP8, TPI1, ANXA4, RABL2B, EHF, RPL12, EIF4G2, SEM1, FTH1, RPS5, FIS1, UBB, PPDPF, RPSA, CFL1, PKM, TOMM20, HSP90AA1, CSRP1, UBC, RPL22, TLE5, SOD1, EIF4B, CALM3, CFAP298, FOXJ1, RHOA, RPS10, RPLP0, TUBB, RACK1, NONO, RPLP1, EEF1A1, MBD2, EIF3K, EIF3E, RPL37A, RPL23, CALM2, EEF1D, HNRNPK, TPT1, ITM2B, CFAP90, HSP90AB1, ETFB, TATDN1, NOP53, SAT1, C19orf53, MORF4L2, TPPP3, RPL10A, ENO1, CFAP141, PABPC1, AQP9, HSPB8, RPL32, RPL37, EIF3H, RPS12, NDUFA3, NMB, EIF4A2, GYPC, UTP14A, MFAP5, TRIR, RPL38, COX5B, SNRPD2, SPA17, PABPC4, SUMO1, S100A16, LY6E, KARS1, NSMCE1, SULT1A1, PPIA, NSA2, XBP1, BASP1, DYNLT1, RPS29, TPM4, MUC1, SELENOP, UBL5, USF2, RPS24, ATP5MC2, PRDX2, PTMA, SDHB, ARLN, RPS27A, GSTP1, RPS14, ACTB, RPS13, NME4, RARRES1, COX7A2L, GABARAPL1, SERBP1, SCAND1, TOMM22, ARF1, SUMO2, TPM3, AHCY, KRT19, RAN, CLU, SAA1, ATP5F1B, RPS15A, CDC42EP1, PHGR1, EDF1, IFITM3, GNAI2, ABHD14B, PRMT1, EIF4A1, PPIB, GABARAP, UBE2V1, ARPC3, RPL23A, SMS, ERGIC3, ATP5PF, SET, HSPB1, CAPRIN1, LASP1, RPL36, RPL17, UBE2I, RPS27, YWHAE, HINT1, PSMF1, JUND, SQSTM1, RPL22L1, GDI2, CCNG1, PDLIM1, P4HB, PPP2R1A, EIF3L, JUN, SPDEF, KDELR1, HSD17B10, EIF3D, FXYD6, DYNLL1, RPL9, CYSTM1, BTF3, RPS15, EIF2S3, MRPL11, COX8A, C3, CDCA7L, CSTB, TMSB10, PTGES3, RPL18, RPS19, GAPDH, PSMD4

Column: 12864_2018_4982_MOESM1_ESM.xlsx-Table_S6_All_prot_MS_data-Unnamed_7; 12864_2018_4982_MOESM1_ESM.xlsx-Table_S8_All_Prot_annotation-Unnamed_7
Genes (321): SOD1, ATIC, AHNAK, PSMD2, RPS3A, MYO6, RPL22, ALDH3B1, RPL13, RAC1, PPP1R16A, PSMA3, CAPS, ANXA5, TF, NHERF1, CAPZA1, HSPA4L, FKBP4, CLU, CPNE1, PNP, RPS16, CAPN5, DNPEP, STOM, IPO5, PDCD6IP, RAB1A, RRAS, RPL30, GNAI2, ANO6, RPL12, AK7, OVGP1, NT5E, TCP1, PGD, RPS26, RPS13, APOA1, APOA4, MUC16, FTL, PPIA, TPI1, RPS3, RPSA, SEC14L3, PKHD1L1, RPS9, HSP90AA1, PSMA6, HSPA6, RARS1, LNPEP, FGA, CDC42, RPS7, ALB, IGL, AQP5, EPHX2, GNA13, CCT6A, MVP, YWHAB, RAB2A, TMBIM1, IQGAP1, HNRNPA3, DNAH9, UBE2N, DYNC1H1, ARHGDIA, RAB11A, LDHB, EHD1, ANXA1, KRAS, PSMA7, ATP2B2, MYL6, KPNB1, NARS1, SLC44A1, USO1, ANXA8L1, PSMB1, SCAMP4, RHOC, TTC38, HSPA8, EEF1E1, ENPP3, CAP1, RPL21, RPL15, EEF2, RPLP2, UBA1, CCT4, TPPP3, PFKL, PRDX2, GDI2, DYNC1LI1, C3, MME, MUC1, ALDOA, CCT7, RPL7A, ALDH16A1, VWA7, PSMA2, MUC4, ACTB, LTF, NDRG2, SEC31A, SLC4A1, PARK7, ST13, MSLN, KCTD12, SELENBP1, PROM2, UPK3BL1, CAPN1, EIF4A2, MTHFD1, EEF1G, PDCD10, GAPDH, PFN1, RPS25, CAD, SCN2A, IGLL1, NUCLEOLIN, ANPEP, HSP90B1, TLN1, EPCAM, PDXK, EEF1A1, PRDX6, EZR, HSPA5, CPNE3, SEC13, ATP1A1, CLIC4, YWHAG, FARSA, RNPEP, ALPL, LLGL1, PGK1, HBB, RPS27A, RUVBL2, STX3, VCP, MYH9, EEF1D, RPL10, RPS5, GGT1, CCT3, NUDC, RPS6, TKT, ANXA3, AP2A1, EIF3A, LDHC, RAN, CD9, VCL, P2RX2, RPS20, RPL24, VPS13C, BASP1, YWHAE, STXBP1, SLC44A4, RUVBL1, CLIC1, FLNB, GNA11, RARRES1, HNRNPH1, DNAH5, CCT8, FGB, RPLP0, GFPT1, DARS1, ELP3, RPL10A, RACK1, ANXA7, CRB2, PSMD1, ENTPD2, RPL8, PSMB6, PYCR3, CPD, PSMB5, S100A11, SRI, WDR1, STXBP2, DCXR, RPL11, RPL7, YWHAQ, ANXA11, PCBP1, GSN, YWHAZ, FGG, IARS1, CFL1, TMC4, USP9X, MYOF, RPL6, A2M, PEBP1, GPRC5C, ANXA6, HSPA1A, RPL3, PRDX1, CCT2, HSPH1, DNAJB6, PSMA1, DYNC1I2, GSTP1, AKR7A2, RAB7A, CRYAB, SYPL1, RPL18, RPL9, ACTR1A, HSPB1, FLNA, ELP1, HSPA4, RPS2, PDIA6, TUBB2B, GNB2, CAND1, RPS18, PYGL, PSMD7, ACTN4, EIF3D, PROM1, S100A10, ACE, PDCD6, RPS15A, MIF, RAB5C, NAPA, IQGAP2, GNAQ, ALDH1A1, RPS4X, GLIPR2, CYFIP1, RALA, SNAP23, SYNCRIP, PKM, DNAH17, ANXA4, NIBAN2, CD109, EPRS1, DGKB, H1-4, FHL1, SLC29A1, PGAM1, TUBA3E, RAP1B, LRBA, ARF1, PSMC1, PHGDH, YWHAH, PDIA3, EIF3CL, RPS8, RPS19, COPA, ABHD14B, PSMD5, RPL14, AK1, ACO1, UBR4, RPL4, YBX1, ENO1, RPS10, ANXA2, RPL23A, CLTC, PURA

Column: 12864_2018_4982_MOESM1_ESM.xlsx-Table_S6_All_prot_MS_data-Unnamed_9; 12864_2018_4982_MOESM1_ESM.xlsx-Table_S8_All_Prot_annotation-Unnamed_11
Genes (323): TUBA3E, IGL, RPS26, TTC38, APOA4, GAPDH, RPSA, PSMA1, PRDX6, CAPN5, CCT6A, MVP, IQGAP1, STX3, TCP1, YWHAB, PSMA2, ANXA6, ELP1, P2RX2, ANXA11, AQP5, USO1, PDIA6, FGG, FKBP4, RAP1B, HSP90B1, RPS25, CLTC, EEF1A1, SEC31A, RACK1, NAPA, YWHAZ, RPL18, CCT7, UPK3BL1, EIF3C, EPRS1, UBE2N, EEF1G, EEF1E1, HSPA6, RAC1, YWHAE, CD109, AK1, GGT1, ALPL, ALB, RPS2, PGK1, IARS1, RAB5C, RPL30, HNRNPH1, PFKL, ANXA4, MYO6, LLGL1, PARK7, IPO5, PSMB1, PEBP1, UBA1, DYNC1LI1, TPI1, CYFIP1, CCT8, H1-4, ANXA1, HSPA4, RAN, CAP1, ST13, ACE, RPS3A, PKM, PSMD5, ACTB, ANXA2, ARF1, GNB2, EHD1, DARS1, PNP, HSPB1, SLC44A4, MME, CAPN1, KPNB1, GSTP1, GPRC5C, NUDC, ANXA3, MUC1, RPS15A, S100A11, DGKB, RPLP2, VWA7, LRBA, CFL1, PSMD2, CCT4, RPS8, PRDX2, EIF3A, PCBP1, TF, TUBB2B, RAB2A, RPS3, RARRES1, FTL, VPS13C, MSLN, ENO1, HSPA8, LDHB, MYH9, C3, CLIC4, SLC44A1, S100A10, GNA13, NDRG2, HSPA4L, SRI, RPL12, RRAS, ALDH1A1, RPL10, HSPH1, RPL14, PYGL, RPL4, TMC4, PDXK, HSPA5, PSMD1, RPL3, CCT2, EEF1D, SELENBP1, RPS16, NIBAN2, PKHD1L1, PPP1R16A, TKT, HBA2, PSMD7, SLC29A1, BASP1, YWHAG, EEF2, PPIA, ANXA8, STXBP2, FLNA, ABHD14B, SNAP23, FARSA, VCP, STXBP1, SOD1, PFN1, RPS4X, PSMA7, YWHAH, RAB1A, OVGP1, SYNCRIP, PDCD6IP, SYPL1, ACO1, RPS27A, YBX1, SCAMP4, MUC4, DNAH5, KRAS, CPNE3, ENPP3, RPL11, EZR, ATP1A1, ANXA7, HBB, NUCLEOLIN, RPS19, RPL15, UBR4, SEC13, IGLL1, EPCAM, PDCD6, GNAI2, PHGDH, MYL6, KCTD12, DNAJB6, PGD, RPS7, PRDX1, EMC2, PSMA3, NARS1, NT5E, DNAH17, PGAM1, TPPP3, NHERF1, CLIC1, RARS1, CPNE1, CD9, RUVBL1, IQGAP2, ANO6, RPL13, GNAQ, ALDH3B1, CAD, EPHX2, ELP3, DNAH9, MTHFD1, FGB, DYNC1H1, RPLP0, AKR7A2, RPS9, RPL23A, PSMC1, LTF, AHNAK, ANPEP, YWHAQ, ACTN4, SLC4A1, FGA, RPS13, HNRNPA3, RUVBL2, GFPT1, GDI2, RPL9, RHOC, ALDOA, RPL8, CPD, CRYAB, RPS5, RPL6, CAND1, RALA, SEC14L3, RPS6, DNPEP, GLIPR2, CAPZA1, RPL21, TMBIM1, VCL, RAB11A, ACTR1A, RPL24, PROM2, CRB2, HSP90AA1, EIF3D, CCT3, ENTPD2, RPS18, RPL22, PURA, GSN, RNPEP, DCXR, PYCR3, MYOF, ANXA5, RAB7A, MUC16, PSMB5, COPA, RPS20, CLU, FLNB, PDIA3, A2M, ALDH16A1, HSPA1A, MIF, USP9X, SAA1, CAPS, PROM1, FHL1, LNPEP, STOM, RPL7, ARHGDIA, RPL10A, ATIC, TLN1, LDHC, ATP2B2, AP2A1, AK7, DYNC1I2, RPL7A, GNA11, PSMA6, APOA1, RPS10, EIF4A2, WDR1, H4C6, CDC42, PDCD10

Column: 12864_2018_4982_MOESM1_ESM.xlsx-Table_S7_DEP-Unnamed_6
Genes (165): ATP2B2, USO1, CPD, SEC14L3, RPS3A, PGD, PHGDH, FTL, RNPEP, EIF3D, RPLP2, NUCLEOLIN, A2M, CLTC, HSP90B1, FGA, RALA, CCT2, CAP1, LRBA, UBE2N, YWHAE, PSMA2, RPS16, CCT8, RPL10, RAB1A, GFPT1, LDHC, DYNC1I2, LLGL1, RPLP0, ANO6, PDCD6, SLC44A1, VCP, MIF, RARRES1, EHD1, KPNB1, CAD, PDCD10, DNAH9, ACO1, S100A10, MUC1, NARS1, NAPA, RPS3, SCN2A, UPK3BL1, PYGL, FKBP4, PSMD5, GSN, GNA11, EIF3CL, LDHB, PSMB1, PRDX1, FHL1, EEF1A1, SYNCRIP, IGL, UBA1, LTF, RPL30, CCT3, EIF4A2, CAND1, PPP1R16A, COPA, AQP5, PSMC1, RPL13, PROM1, RACK1, HSPA4, IGLL1, FGB, HSPA5, STXBP2, CLU, RRAS, RPS6, APOA1, PSMA1, NIBAN2, CAPZA1, PFN1, EPRS1, ACE, SELENBP1, CPNE3, RAC1, DNAH5, VWA7, RPS19, DARS1, CAPN1, AKR7A2, MYH9, AHNAK, TMC4, STX3, HSPA8, DYNC1H1, IQGAP1, DCXR, ANPEP, RPL24, ARHGDIA, PPIA, EPHX2, RPS26, RPL21, PSMB6, SEC13, RPL14, RUVBL1, RHOC, SEC31A, ENTPD2, MVP, DNAJB6, HSPA6, GPRC5C, ALDOA, DNPEP, MSLN, CFL1, SLC44A4, ENPP3, ARF1, ATIC, MYO6, MME, HSPH1, RUVBL2, PKHD1L1, IQGAP2, PARK7, PFKL, NT5E, ST13, PDCD6IP, SCAMP4, ALDH1A1, PROM2, RPS10, HBB, P2RX2, SOD1, USP9X, PDXK, RPS13, ALPL, ALDH16A1, RPS5, UBR4, ANXA6, AK7, PSMA7, WDR1, GLIPR2

Column: 12864_2018_4982_MOESM1_ESM.xlsx-Table_S7_DEP-Unnamed_8
Genes (167): COPA, UPK3BL1, RPS6, HSPA4, CAP1, VWA7, PDXK, CAND1, ALDH16A1, ALDOA, PARK7, DNAH5, MYH9, FTL, RPL10, VCP, SCAMP4, PDCD10, LLGL1, RUVBL1, NIBAN2, EEF1A1, MSLN, HSP90B1, RPL30, USO1, RPS10, DYNC1I2, RPS13, RPS19, LRBA, NAPA, HBB, EIF3C, PSMA2, SELENBP1, USP9X, PSMC1, ANO6, DNAJB6, ENTPD2, SAA1, FKBP4, STXBP2, PSMD5, RAC1, CLU, FHL1, UBA1, ALDH1A1, AQP5, RPLP0, EHD1, A2M, ATP2B2, DNAH9, PFKL, CAD, RALA, SLC44A1, ATIC, LDHB, PSMA1, PSMB1, IGL, S100A10, NUCLEOLIN, RHOC, RACK1, NARS1, CCT3, AKR7A2, CAPZA1, PSMA7, MIF, LDHC, ST13, FGB, IQGAP2, GSN, RPS3, EIF4A2, SEC14L3, RPS5, ARF1, ANPEP, PDCD6IP, HSPA8, CPNE3, APOA1, HSPA5, MUC1, DYNC1H1, SOD1, PRDX1, NT5E, YWHAE, SEC13, IQGAP1, EIF3D, RPL13, RPL24, UBE2N, GPRC5C, IGLL1, PGD, MME, PYGL, DARS1, PROM2, CPD, RPS3A, RNPEP, ENPP3, RPLP2, FGA, HSPA6, LTF, RAB1A, RPL14, DNPEP, PKHD1L1, P2RX2, PPP1R16A, ARHGDIA, CFL1, TMC4, SYNCRIP, RUVBL2, SLC44A4, RRAS, PFN1, MVP, CCT2, UBR4, SEC31A, CLTC, EPHX2, CAPN1, GNA11, AK7, ALPL, GLIPR2, KPNB1, WDR1, ACO1, RARRES1, ANXA6, H4C6, PROM1, STX3, RPL21, RPS16, DCXR, EMC2, HSPH1, GFPT1, PDCD6, AHNAK, PHGDH, EPRS1, RPS26, PPIA, MYO6, HBA2, CCT8, ACE

Column: 12864_2018_4982_MOESM1_ESM.xlsx-Table_S9_small_ncRNA-Unnamed_20
Genes (25): ATAD5, IFRD1, POLR2E, SARAF, HASPIN, CYP26C1, CTC1, PRR11, FAM53A, GK5, CFAP418, PAQR5, PRKRIP1, ALDH9A1, OR1F1, TMEM123, EIF4A2, ADRA2C, DACT2, CCDC9B, SIAH3, HUNK, ARID3A, ATP5MC3, SREK1IP1

Column: 12864_2018_4982_MOESM1_ESM.xlsx-Table_S11_Overlap_Transc_Prot-Unnamed_1
Genes (310): TKT, SLC44A4, RPL11, RHOC, ACO1, RAB7A, CAND1, RPS8, DYNC1I2, PPP1R16A, TLN1, EIF4A2, RPL13, EEF1E1, YWHAG, STX3, PSMA7, EZR, NIBAN2, RPS26, RPL14, ST13, CAPN1, FGB, AK7, LDHB, SEC13, RPL7A, RAB2A, ALDH3B1, PARK7, FTL, OVGP1, SRI, EEF1D, YWHAZ, ACE, PSMC1, GDI2, CCT4, RPL24, RPS13, YWHAQ, UBE2N, HSPA5, EEF1A1, NAPA, DGKB, CYFIP1, EPCAM, RPL10A, RPS3, PCBP1, LDHC, IQGAP1, RAB11A, RPL23A, CFL1, HSPA1A, PYGL, NUDC, PDXK, PSMB5, GNA11, IARS1, RUVBL1, RPL18, PFN1, CLTC, SCAMP4, UBR4, RPL30, ANXA2, FKBP4, CCT6A, GAPDH, PRDX2, PRDX1, S100A10, VPS13C, HSPA8, NDRG2, S100A11, YWHAH, STXBP2, RPL8, DNAH9, PROM1, VCP, LTF, PFKL, C3, SEC14L3, TPPP3, RPL6, UBA1, MYL6, PDCD6, PROM2, CAPS, CCT8, TTC38, FLNA, RUVBL2, HSPA6, SYPL1, PSMB6, RNPEP, PDIA6, KPNB1, CPD, RPS9, RPL22, RPLP0, CDC42, EIF3D, IPO5, ELP1, DNAJB6, RPS27A, RPL9, LRBA, HSPH1, MME, SOD1, RPS5, MVP, VCL, PSMD7, ANXA4, MSLN, ANXA11, RPL12, PNP, ARHGDIA, ALDH16A1, TMBIM1, MYOF, CCT3, HSPA4L, KRAS, AHNAK, ANXA1, COPA, RPS15A, RPLP2, PSMD2, RPS19, CRB2, NHERF1, ENO1, SYNCRIP, TUBB2B, UPK3BL1, PDCD10, EPRS1, USO1, DNPEP, NUCLEOLIN, VWA7, PSMA6, P2RX2, RAP1B, STXBP1, MUC1, ACTN4, HSP90AA1, APOA1, PSMA3, DYNC1LI1, NT5E, RALA, ARF1, HSPB1, ATIC, GSTP1, ENTPD2, PGD, IQGAP2, PEBP1, AK1, STOM, EHD1, EEF1G, TCP1, PSMD5, PKM, GPRC5C, EIF3A, YWHAB, PDCD6IP, USP9X, A2M, CD109, RACK1, ANO6, HSP90B1, RPS2, RPL7, DYNC1H1, ANXA8L1, RPS6, ALDH1A1, AQP5, GNA13, PSMB1, FLNB, ANXA7, RPL3, HSPA4, RRAS, BASP1, PSMD1, ALPL, CPNE3, RPS3A, CCT7, SLC44A1, PHGDH, ATP1A1, SLC29A1, RAN, MIF, EEF2, PSMA2, RPS18, FARSA, RPSA, RAB5C, MYO6, RPS20, FHL1, CLIC4, ATP2B2, ELP3, PPIA, RPL15, TPI1, ANPEP, CLU, PDIA3, SEC31A, EIF3CL, GLIPR2, GSN, ABHD14B, CAP1, AP2A1, CCT2, AKR7A2, CPNE1, RPL21, YBX1, MUC16, RAC1, WDR1, DARS1, RAB1A, GNAQ, DCXR, DNAH5, CAPZA1, ANXA3, RPL10, ACTR1A, MTHFD1, CAD, CLIC1, SNAP23, RPS10, LNPEP, KCTD12, MYH9, RARRES1, NARS1, PGK1, HNRNPA3, ENPP3, CAPN5, RARS1, LLGL1, SCN2A, YWHAE, ANXA6, ACTB, PURA, ALDOA, GNAI2, RPL4, TMC4, RPS7, RPS16, PYCR3, PGAM1, GNB2, ANXA5, HNRNPH1, EPHX2, PSMA1, GGT1, CRYAB, TUBA3E, SELENBP1, PRDX6, GFPT1, CD9, PKHD1L1, MUC4, RPS4X, RPS25

Column: 12864_2018_4982_MOESM1_ESM.xlsx-Table_S11_Overlap_Transc_Prot-Unnamed_5
Genes (311): P2RX2, RAP1B, IQGAP1, S100A10, NDRG2, MYL6, EEF1D, HSPB1, UBE2N, RPS26, TLN1, GNAI2, MSLN, RPL8, RPL13, RPS13, HSPA4L, FGB, DARS1, RPL23A, STXBP2, GAPDH, RPSA, PFN1, FLNA, RPL30, CLIC4, GDI2, CRB2, KCTD12, UBR4, UPK3BL1, PSMD5, RPLP0, TTC38, TPPP3, GSN, RPS27A, ANXA5, APOA1, CCT8, RPL3, ALDOA, RPS18, RPL15, ATP2B2, DCXR, YWHAZ, PARK7, FTL, YWHAB, VPS13C, CRYAB, FARSA, ALDH3B1, PSMD7, SYNCRIP, RPL4, MUC4, PDCD6, AHNAK, ATIC, FLNB, VCL, MVP, ANXA8L1, PSMC1, PGK1, KRAS, WDR1, RPL9, CDC42, RARS1, USO1, PSMB5, GNA13, DYNC1H1, UBA1, VWA7, RPL18, RAB5C, PRDX2, RPS9, ANPEP, RPL14, GNB2, IPO5, RPS10, GLIPR2, RPL10A, ACTN4, SRI, ATP1A1, PRDX6, CCT6A, PSMA1, SOD1, PSMA7, CCT2, CLTC, ANXA7, EPCAM, SLC44A4, KPNB1, EIF3D, HSPA6, EEF1E1, ARHGDIA, PSMA6, PGAM1, PURA, DYNC1LI1, PFKL, CAPN1, LRBA, RPL7A, RPLP2, RPL6, CPD, RUVBL1, RAB11A, AK7, PSMA3, CD9, CLIC1, DNPEP, SEC13, NUDC, ACE, MME, HBA1, DNAH9, PDIA3, PYCR3, GGT1, HSPA8, RPL7, MIF, RACK1, MTHFD1, ELP3, RNPEP, SCAMP4, HSPA1A, NHERF1, RPS25, ST13, RPS20, PDCD6IP, GFPT1, CPNE3, IQGAP2, YWHAH, S100A11, HSPA5, SAA1, RPS8, RPS4X, GNAQ, YWHAQ, MYH9, PCBP1, SNAP23, DNAH5, IARS1, RPS16, OVGP1, EEF1A1, RPL22, PPIA, RPS6, CAP1, RPS15A, AKR7A2, CFL1, DNAJB6, TUBB2B, SLC29A1, STX3, RAB7A, EPHX2, MYO6, LNPEP, RPS19, PEBP1, TUBA3E, CD109, HNRNPA3, TCP1, USP9X, EHD1, HNRNPH1, PDIA6, NT5E, EEF2, NAPA, MUC1, EZR, TMC4, FKBP4, MYOF, VCP, RPL21, RPS2, CAPS, CPNE1, NUCLEOLIN, ACO1, CCT4, ANXA6, ELP1, NARS1, ALDH16A1, PROM2, YWHAG, LLGL1, SEC14L3, RPL10, PSMA2, ACTR1A, ANXA11, SYPL1, RARRES1, CAPN5, RPS5, TPI1, PDXK, EPRS1, PYGL, YWHAE, CAD, RPL24, RAN, ANXA1, ANXA3, RAB2A, ACTB, HSP90AA1, AK1, ARF1, EEF1G, HSP90B1, STXBP1, SEC31A, AQP5, RPL11, EIF4A2, RPL12, PRDX1, DYNC1I2, RRAS, ENO1, LTF, ALPL, TKT, RAC1, PSMD2, PROM1, CAND1, PNP, SELENBP1, ANXA4, NIBAN2, GPRC5C, FHL1, COPA, PPP1R16A, ENTPD2, GSTP1, PHGDH, MUC16, PKHD1L1, GNA11, HSPA4, TMBIM1, DGKB, PGD, ALDH1A1, ENPP3, HSPH1, RPS3A, RAB1A, PDCD10, C3, EIF3A, EIF3CL, SLC44A1, CCT3, RALA, RHOC, BASP1, PSMB1, YBX1, STOM, CCT7, ANXA2, LDHB, AP2A1, ABHD14B, ANO6, PSMD1, CAPZA1, PSMB6, CYFIP1, RUVBL2, RPS7, A2M, PKM, CLU, RPS3, LDHC
